Gene lists read by software from the paper's tables and supplementary files (Rummagene). Names were converted to human gene symbols, whatever the organism studied; row order is not kept.

Genes (167): ABL1 AKT1 AKT2 AKT3 ALK ARAF ATM ATR AURKA AURKB AXL BCR BRAF BRSK1 BRSK2 CAMK2A CAMK2G CAMKK2 CDC7 CDK1 CDK12 CDK14 CDK16 CDK18 CDK19 CDK2 CDK3 CDK4 CDK5 CDK6 CDK7 CDK8 CDK9 CDKL5 CHEK1 CHEK2 CHUK CLK1 CLK2 CSNK1A1 CSNK1D CSNK1E CSNK1G1 CSNK1G2 CSNK1G3 CSNK2A1 CSNK2A2 CSNK2B DAPK1 DAPK2 DAPK3 DYRK1A DYRK1B DYRK2 DYRK3 EEF2K EIF2AK2 FER FYN GRK5 GRK6 GSK3A GSK3B GTF2F1 HIPK2 HIPK3 IKBKB IRAK1 JAK2 LATS1 LATS2 LIMK1 LIMK2 LMTK2 MAP2K1 MAP3K2 MAP3K7 MAP3K8 MAPK1 MAPK10 MAPK11 MAPK13 MAPK14 MAPK3 MAPK7 MAPK8 MAPK9 MAPKAPK2 MAPKAPK5 MARK2 MASTL MELK MERTK MTOR NEK2 NEK6 NLK NME1 NUAK1 PAK1 PAK2 PAK4 PDK1 PDK2 PDK3 PDK4 PDPK1 PIM1 PIM2 PIM3 PKM PKN1 PLK1 PLK2 PLK3 PLK4 PRKAA1 PRKAA2 PRKAB1 PRKACA PRKAG2 PRKCA PRKCB PRKCD PRKCE PRKCG PRKCI PRKCQ PRKCZ PRKD1 PRKD2 PRKDC PRKG1 PRKG2 PTK2 RAF1 RET RIPK3 ROCK1 ROCK2 RPS6KA1 RPS6KA3 RPS6KA4 RPS6KA5 RPS6KB1 RPS6KB2 SGK1 SGK3 SRC SRPK1 STK10 STK25 STK26 STK3 STK38 STK38L STK39 TAF1 TBK1 TESK1 TLK1 TTK TYK2 UHMK1 ULK1 ULK2 WNK1
Column: mmc2.xlsx-MP41_-_Phosphosites-Unnamed_36
Caption: Onken_Proteomics_Data1

Genes (125): ALK ARAF ATM ATR AURKB AXL BCKDK BRAF BRSK2 CAMK2A CAMK2G CAMKK2 CDC7 CDK1 CDK12 CDK14 CDK16 CDK18 CDK19 CDK2 CDK3 CDK4 CDK5 CDK6 CDK7 CDK8 CDK9 CDKL5 CHUK CLK1 CLK2 CSNK2A1 CSNK2A2 CSNK2B DAPK1 DAPK2 DAPK3 DYRK1A DYRK1B DYRK2 DYRK3 EEF2K EGFR EIF2AK2 GRK5 GRK6 GSK3A GSK3B GTF2F1 HIPK2 HIPK3 IKBKB IRAK1 JAK2 LATS1 LATS2 LIMK1 LIMK2 MAP2K1 MAP3K2 MAPK1 MAPK10 MAPK11 MAPK3 MAPK7 MAPK8 MAPK9 MAPKAPK2 MAPKAPK5 MARK2 MASTL MELK NEK2 NEK6 NLK NME1 PAK1 PAK2 PAK4 PDK1 PDK2 PKM PKN1 PLK1 PLK2 PLK3 PLK4 PRKACA PRKCA PRKCB PRKCD PRKCE PRKCG PRKCI PRKD1 PRKD2 PRKDC PRKG1 PRKG2 PTK2 RAF1 RIPK3 ROCK1 ROCK2 RPS6KA3 RPS6KA4 RPS6KA5 SGK1 SGK3 SIK2 SRPK1 STK10 STK25 STK26 STK3 STK38L TAF1 TBK1 TESK1 TLK1 TTK UHMK1 ULK1 ULK2 WNK1
Column: mmc2.xlsx-MP41_-_Phosphosites-Unnamed_37
Caption: Onken_Proteomics_Data1

Genes (181): ABL1 AKT1 AKT2 AKT3 ALK ARAF ATM ATR AURKA AURKB AXL BCR BRAF BRSK2 CAMK2A CAMK2D CAMK4 CAMKK2 CDC7 CDK1 CDK12 CDK14 CDK16 CDK18 CDK19 CDK2 CDK20 CDK3 CDK4 CDK5 CDK6 CDK7 CDK8 CDK9 CHEK1 CHEK2 CHUK CLK1 CLK2 CSNK1A1 CSNK1D CSNK1G1 CSNK1G2 CSNK1G3 CSNK2A1 CSNK2A2 CSNK2B DAPK1 DAPK2 DAPK3 DYRK1A DYRK1B DYRK2 DYRK3 EEF2K EIF2AK2 ERBB2 FER FYN GRK2 GRK3 GRK5 GRK6 GSK3A GSK3B GTF2F1 HIPK2 HIPK3 IKBKB IRAK1 JAK2 LATS1 LATS2 LIMK1 LIMK2 LMTK2 LRRK1 LYN MAP2K1 MAP3K2 MAP3K5 MAP3K7 MAP3K8 MAP4K1 MAP4K2 MAPK1 MAPK10 MAPK11 MAPK13 MAPK14 MAPK3 MAPK7 MAPK8 MAPK9 MAPKAPK2 MAPKAPK5 MARK2 MASTL MELK MERTK MKNK1 MKNK2 MTOR NEK2 NEK6 NLK NME1 NUAK1 PAK1 PAK2 PAK4 PBK PDK1 PDK2 PDK3 PDK4 PDPK1 PHKA1 PIM1 PIM2 PIM3 PKM PKMYT1 PLK1 PLK2 PLK3 PLK4 PRKAA1 PRKAA2 PRKAB1 PRKACA PRKAG2 PRKCA PRKCB PRKCD PRKCE PRKCG PRKCH PRKCI PRKCQ PRKCZ PRKD1 PRKD2 PRKDC PRKG1 PRKG2 PTK2 PTK6 RAF1 RET RIPK3 ROCK1 ROCK2 RPS6KA1 RPS6KA3 RPS6KA4 RPS6KA5 RPS6KB1 RPS6KB2 SGK1 SGK3 SRC SRPK1 STK10 STK25 STK38 STK39 TAF1 TBK1 TESK1 TLK1 TTBK2 TTK TYK2 UHMK1 ULK1 ULK2 ULK3 VRK1 WEE1 WNK1
Column: mmc2.xlsx-MP46_-_Phosphosites-Unnamed_36
Caption: Onken_Proteomics_Data1

Genes (137): ALK ARAF ATM ATR AURKB AXL BCKDK BRAF BRSK2 CAMK2A CAMK2D CAMK2G CAMK4 CAMKK2 CDC7 CDK1 CDK12 CDK14 CDK16 CDK18 CDK19 CDK2 CDK20 CDK3 CDK4 CDK5 CDK6 CDK7 CDK8 CDK9 CHUK CLK1 CLK2 CSNK2A1 CSNK2A2 CSNK2B DAPK1 DAPK2 DAPK3 DYRK1A DYRK1B DYRK2 DYRK3 EEF2K EGFR EIF2AK2 ERBB2 GCK GRK2 GRK3 GRK5 GRK6 GSK3A GSK3B GTF2F1 HIPK2 HIPK3 IKBKB IRAK1 JAK2 LATS1 LATS2 LIMK1 LIMK2 LRRK1 LYN MAP2K1 MAP3K2 MAP3K5 MAP4K1 MAPK1 MAPK10 MAPK11 MAPK3 MAPK7 MAPK8 MAPK9 MAPKAPK2 MAPKAPK5 MARK2 MASTL MELK NEK2 NEK6 NLK NME1 PAK1 PAK2 PAK4 PBK PDGFRB PDK1 PDK2 PHKA1 PKM PLK1 PLK2 PLK3 PLK4 PRKACA PRKCA PRKCB PRKCD PRKCE PRKCG PRKCI PRKD1 PRKD2 PRKDC PRKG1 PRKG2 PTK2 RAF1 RIPK3 ROCK1 ROCK2 RPS6KA3 RPS6KA4 RPS6KA5 SGK1 SGK3 SIK2 SRPK1 STK10 STK25 TAF1 TBK1 TESK1 TLK1 TTBK2 TTK UHMK1 ULK1 ULK2 ULK3 VRK1 WNK1
Column: mmc2.xlsx-MP46_-_Phosphosites-Unnamed_37
Caption: Onken_Proteomics_Data1

Genes (179): ABL1 AKT1 AKT2 AKT3 ALK ARAF ATM ATR AURKA AURKB AXL BCR BRAF BRSK2 BUB1 CAMK2A CAMKK2 CDC7 CDK1 CDK14 CDK16 CDK18 CDK19 CDK2 CDK20 CDK3 CDK4 CDK5 CDK6 CDK7 CDK8 CDK9 CHEK1 CHEK2 CHUK CLK1 CLK2 CSNK1A1 CSNK1D CSNK1E CSNK2A1 CSNK2A2 CSNK2B DAPK1 DAPK2 DYRK1A DYRK1B DYRK2 DYRK3 EEF2K EIF2AK2 ERBB2 FER FYN GRK5 GRK6 GSK3A GSK3B GTF2F1 HIPK2 HIPK3 IKBKB IRAK1 JAK2 LATS1 LATS2 LIMK1 LIMK2 LMTK2 LRRK1 MAP2K1 MAP2K2 MAP2K3 MAP3K11 MAP3K2 MAP3K5 MAP3K7 MAP3K8 MAP4K5 MAPK1 MAPK10 MAPK11 MAPK12 MAPK13 MAPK14 MAPK3 MAPK7 MAPK8 MAPK9 MAPKAPK2 MAPKAPK5 MARK2 MARK3 MASTL MELK MERTK MKNK1 MKNK2 MTOR NEK2 NEK6 NLK NME1 NUAK1 NUAK2 OXSR1 PAK1 PAK2 PAK4 PDK1 PDK2 PDK3 PDK4 PDPK1 PIK3C2A PIM1 PIM2 PIM3 PKM PKMYT1 PKN1 PLK1 PLK2 PLK3 PLK4 PRKAA1 PRKAA2 PRKAB1 PRKACA PRKAG2 PRKCA PRKCB PRKCD PRKCE PRKCG PRKCH PRKCI PRKCQ PRKCZ PRKD1 PRKD2 PRKDC PRKG1 PRKG2 PTK2 PTK2B RAF1 RET RIPK3 ROCK1 ROCK2 RPS6KA1 RPS6KA3 RPS6KA4 RPS6KA5 RPS6KB1 RPS6KB2 SGK1 SGK3 SRC SRPK1 SRPK2 STK10 STK26 STK3 STK38 STK39 TAF1 TBK1 TESK1 TLK1 TTBK2 TTK TYK2 ULK1 ULK2 VRK1 WEE1 WNK1
Column: mmc2.xlsx-OCM-1A_-_Phosphosites-Unnamed_36
Caption: Onken_Proteomics_Data1

Genes (134): ALK ARAF ATM ATR AURKB AXL BCKDK BRAF BRSK2 BUB1 CAMK2A CAMK2G CAMKK2 CDC7 CDK1 CDK14 CDK16 CDK18 CDK19 CDK2 CDK20 CDK3 CDK4 CDK5 CDK6 CDK7 CDK8 CDK9 CHUK CLK1 CLK2 CSNK2A1 CSNK2A2 CSNK2B DAPK1 DAPK2 DYRK1A DYRK1B DYRK2 DYRK3 EEF2K EGFR EIF2AK2 ERBB2 GRK5 GRK6 GSK3A GSK3B GTF2F1 HIPK2 HIPK3 IKBKB IRAK1 JAK2 LATS1 LATS2 LIMK1 LIMK2 LRRK1 MAP2K1 MAP2K2 MAP2K3 MAP3K11 MAP3K2 MAP3K3 MAP3K5 MAP4K5 MAPK1 MAPK10 MAPK11 MAPK3 MAPK7 MAPK8 MAPK9 MAPKAPK2 MAPKAPK5 MARK2 MARK3 MASTL MELK NEK2 NEK6 NLK NME1 OSR1 PAK1 PAK2 PAK4 PDK1 PDK2 PIK3C2A PKM PKN1 PLK1 PLK2 PLK3 PLK4 PRKACA PRKCA PRKCB PRKCD PRKCE PRKCG PRKCI PRKD1 PRKD2 PRKDC PRKG1 PRKG2 PTK2 RAF1 RIPK3 ROCK1 ROCK2 RPS6KA3 RPS6KA4 RPS6KA5 SGK1 SGK3 SRPK1 SRPK2 STK10 STK26 STK3 TAF1 TBK1 TESK1 TLK1 TTBK2 TTK ULK1 ULK2 VRK1 WNK1
Column: mmc2.xlsx-OCM-1A_-_Phosphosites-Unnamed_37
Caption: Onken_Proteomics_Data1

Paper: PMC10616553
